Gene lists read by software from the paper's tables and supplementary files (Rummagene). Names were converted to human gene symbols, whatever the organism studied; row order is not kept.

Genes (123): XBP1, RAPSN, CHEK1, ERBB2, CD40LG, LRRK2, RELA, FOXP2, WNK4, EPAS1, PTPN1, HNRNPK, RUNX3, SOX9, KLF5, RBBP8, AMOT, BDNF, PRNP, SNCA, IFNGR2, STAT6, BSCL2, AHNAK, CLIP1, CDCA7, SAMHD1, NIFK, TPP1, TNNI3, MTDH, LRP6, PPARG, MET, FBN1, ESR2, CFTR, NKX3-1, DDX39B, PTEN, NR1H4, ITGA3, RET, AGO2, EGFR, ING1, H3C1, PCSK9, PPARGC1A, PRKAG2, HIC1, ZNF746, STAT1, SHBG, HLA-C, XRCC1, ING2, UBE3A, PRKN, CD8A, GRHL3, KCNH2, CSF2RB, PRF1, MITF, PSENEN, GRIA2, YWHAZ, CCND1, PDGFRB, CTCF, TP53, NHEJ1, TTYH3, PKD2, GPR15, ABCB4, PER2, GFPT1, LMNA, HDAC2, KIFBP, KCNA5, GUSB, IRS1, ATF6, ADA2, CDK4, KCNE1, KRT8, NEFL, CSF3R, MDC1, HIF1A, ITGB2, DDX25, IL2RG, CDKN1A, ESR1, TANC1, RB1, ARRB2, ETV5, ZBED6, DDX5, SP1, SLC2A1, MECP2, DAG1, MEF2D, GAB1, FOXK2, HSF1, MAFG, F8, DTL, SFPQ, TCF7L2, HDAC7, NR5A1, FEN1, AKT1, YY2
Column: 41592_2025_2797_MOESM2_ESM.xlsx-S4-Unnamed_1

Genes (1650): PTCD3, TREX1, POC1A, ATRX, FOXC1, IFT140, STAR, PIK3CA, PPA2, LEPR, NAA15, RDH5, MKS1, CACNA1E, MTHFS, MT-ATP6, CYP19A1, SCNN1B, COX10, UQCRB, LRAT, ACTC1, PDSS2, GLE1, INPP5E, KRT10, THOC6, SLC1A4, PNPLA1, TBCD, GABRA1, GRIN2A, PJVK, STK11, TRPV4, SUN5, AMACR, GFI1B, INF2, SMARCB1, NOTCH1, SLC27A4, BBS1, SLC25A1, PUF60, OPA1, XRCC4, FLNA, NHLRC1, BCL11B, RPGR, PDZRN3, POLR3B, F11, SLC4A1, LMX1B, SRD5A2, SMARCE1, ZNF335, CAPN3, LEFTY2, TSEN2, EXT2, GJB2, MYT1L, KMT2B, PNKD, ALDOB, UBQLN2, CEACAM16, CRX, STRA6, SNCA, AGL, TPM3, SPTAN1, GBE1, TLK2, SRCAP, FOXG1, SLC37A4, KRAS, FAT4, WDR26, CDH23, CNGB3, ZBTB18, FBXO11, SBDS, KCNH2, SMAD4, NTRK1, DHCR7, RAI1, GNPTAB, ZSWIM6, USH2A, GABRA5, FOXE3, LARS2, TUBB3, CYP11B1, ACTA2, BCKDHA, COL6A2, BCS1L, LPL, PDGFRB, PACS2, RORA, COL5A1, PPP1R15B, DCAF6, CTLA4, LARS1, NR2E3, MMACHC, ALDH1A3, DBT, GHR, SLC18A2, ANO10, ARMC9, PROM1, MAFB, DDX3X, NIPA1, NMNAT2, PIEZO2, UMOD, GRIN2B, RAPSN, PCGF2, RPGRIP1L, MYH3, TKFC, CLTCL1, DST, ROBO4, C2CD3, RARS2, KRT1, VHL, NPHP3, SDR9C7, ATAD3A, CANT1, PNPLA6, BBS2, ALS2, SLC6A8, ATP2C1, GMNN, KCNC3, MAP2K2, SDHA, RPS26, FMR1, FBXO38, TUBB2B, ACTN2, KAT14, ALPL, ATM, CYP4F22, TMEM127, ARX, ABHD5, L1CAM, NPHS1, SETX, SDCCAG8, AGA, LIPT2, CBS, SLC25A24, SUOX, BBS7, HPRT1, EGR2, SPAST, PHF6, KIF22, SQSTM1, PRICKLE1, SDHC, HEXA, PDYN, TFR2, DARS2, MAGT1, G6PC1, MPZ, PLCB4, PKD2, GALT, TULP1, CLN3, OTC, TIMP3, NSD2, CFP, PAX2, NFIX, COL1A1, BRCA1, PCCA, MAF, IDS, BCHE, PLA2G6, HEPACAM, COL2A1, MPV17, ELANE, TMEM216, PLD1, LMNA, RNASEH2C, GATA1, CREB3L3, KCNJ2, ASAH1, CRBN, CDK13, RAB11B, GIPC3, TGM1, PRF1, SCO2, VWF, TP53, ABCD4, GRIN1, MYBPC3, IGF1R, PHYH, EFEMP2, MUTYH, ZIC3, CNOT3, PHKA2, PPOX, WT1, SETBP1, AP2S1, CTNNB1, HK1, SIGMAR1, MCOLN1, DHX38, DGUOK, CTC1, MAPK1, RAC3, SEC23B, TNNI3K, CASR, RASGRP2, MAPT, CDKN1C, BRWD1, ZNF711, ITGB3, DHDDS, TPK1, FITM2, TAF6, PLP1, SERAC1, DRAM2, PROP1, FGG, TNFAIP3, TTC7A, ACADS, RPGRIP1, KCNQ2, CSF1R, VPS13B, IL12RB1, FARSB, RP1, UBE3A, PEX6, UNC80, USP11, BCOR, CFTR, ADA, HADHA, GRIP1, NDST1, SELENON, SH2B3, SOD1, HBA1, APOE, FASTKD2, HNRNPK, RIGI, PRKG1, CDK19, ZBTB20, CWF19L1, MTMR2, SCN1B, ICOS, PCYT1A, KRT2, GNAI3, KMT2C, PDE3A, FGFR3, YARS2, CHD7, NOD2, PAX9, TMC1, AICDA, DCPS, ABCC6, MTHFR, SMAD3, NPRL3, IL11RA, FBN1, TUBB8, KDM6A, NYX, TGFB1, TNNT2, DGAT1, PAX8, KL, AKT3, RBM20, BMPR2, REV3L, ZNF142, VARS1, KDM4B, MCCC2, RPE65, MYL1, SLC2A1, SYNJ1, ACADVL, CYP24A1, METTL23, GTPBP3, LAMA3, PER3, RICTOR, GARS1, SKI, SLC45A2, ABCA3, ZFP30, TIMM50, ADGRG1, PROK2, FOXP1, LRRK2, INS, ERCC8, SLC52A3, PDK3, BCKDHB, PEX5, COL17A1, WAS, CAMK2A, CDON, EFEMP1, KRT9, HES7, DNAJB11, TP63, RBPJ, MECR, RAD51C, ACTN4, ABCB7, FBLN5, CC2D2A, PEX26, PHIP, CHCHD10, FANCB, MYH2, SCN4A, RB1, MAST1, NGLY1, ARID1A, CARD14, SLC25A4, CYP7B1, NDUFS1, MORC2, GYS2, F12, MC4R, SGCA, SLC4A11, FKTN, GAN, TECTA, HADHB, SPTLC3, NDUFS6, YY1, OCA2, AHI1, SOS1, NDP, SZT2, FANCD2, ATP6V1B2, RUNX1, MAK, CRADD, HSD17B4, HIVEP2, PHEX, FKRP, SLC40A1, CD40LG, EMD, ASL, AR, COQ8B, SVIL, NEUROG3, PIK3CD, AMT, AGXT, INA, TUBB4A, IL7R, KMT2A, PAX3, TNNI2, CHST14, ERCC1, GREB1L, GRIA4, SMARCA4, TUBB1, CARD11, STAG3, SLC22A12, NLRP3, LITAF, FXN, SLC25A15, SLC25A38, GABRB2, GABRG2, ECHS1, LAMA1, GJC2, SLC12A5, GP9, RPH3A, TCTN2, NEU1, FARS2, SLC12A2, POLD1, CSF3R, ZEB2, CRB2, DYRK1A, JAGN1, MMAB, BRF1, LRP6, COL4A1, RARB, PNKP, NFIB, ANTXR2, FMO3, APTX, GINS1, CNGA1, CUX2, HUWE1, PRKD1, F2, RDH12, IL17RD, EYS, DNMT3B, NDUFS2, CNNM2, DNM1L, OXCT1, GOT2, PMP22, PINK1, TMEM138, IQSEC2, CLCN1, TUBA1A, HDAC3, B3GLCT, NDUFV1, POLG, NDUFS8, MYORG, COL4A3, HMGCL, ACVRL1, GTF2IRD1, VSX2, BSCL2, PBX1, MPO, ARHGAP21, COL27A1, RLIM, SYT1, KCNA2, TDP1, MIP, NBEAL2, PYGL, NBAS, LDLR, VPS35, PPP1CB, GRN, KISS1R, DYSF, DPT, LCAT, ACADM, ALG1, GFAP, TMPRSS3, CTSF, EPG5, POMT1, FHL1, NAGLU, SLC17A5, MUSK, NUBPL, AARS1, SPTBN2, ATP6AP1, CYP11A1, SULT2B1, NIPBL, IGHMBP2, LRMDA, SMARCAL1, PEX10, MPC1, FGA, AK2, VDR, KLHL7, ABCC8, GMPPB, CACNA1A, PAFAH1B1, PMM2, PKD1, KMT2D, CDH4, HSPB1, AGPAT2, ST3GAL5, SLC20A2, H4C3, COL4A5, SPOP, SMC3, GNE, MCCC1, EPHB4, MRAS, RBP3, PTS, SLC35A2, SARS2, DHODH, MED12, MFRP, GJB3, ARG1, KCNMA1, TWNK, FLNB, NDUFAF5, GATA5, IVD, NDUFS3, ABCD1, STAT3, TNNI3, ATP6V1E1, IRF6, CAD, GSS, COPA, AP4B1, STS, CAMK2G, MED13L, DHCR24, RNASEH2B, GNPTG, TUBB, SIX3, MMP21, SLC25A19, RUNX2, NR2F1, HOGA1, PITX2, MTOR, CDK8, SLC34A3, AFG2B, CLP1, SRD5A3, FOXL2, HNF1A, F13A1, RTN4IP1, CYP4V2, IKZF1, TUT1, SLC9A6, KDM5C, SLC19A3, PRCD, TYR, CPLANE1, KCNV2, KITLG, C7, ELP1, PGAP2, POR, FLNC, KARS1, PIK3R1, KCNQ3, WARS2, CPA1, MYH11, PCSK1, PIGW, TSC1, CHKB, TGFBR2, DMRT3, CEBPA, UBE3B, CERS1, CARS2, PDXK, TBX5, RYR2, CPOX, EBP, FLI1, SLC6A3, STAG1, STAC2, UGDH, ACSL4, LOX, FECH, SPG7, GDF6, NUF2, CHD4, BNC1, DOLK, RELN, HSD17B3, COX20, PTPN11, NDUFB3, STAC3, PDGFB, STX1B, MSH2, MET, UBA5, PRPS1, AP4S1, SYNGAP1, APOB, ELN, HNF4A, ANO5, DPM1, PDZD7, COMP, DEAF1, KCNE2, PLPBP, SUMF1, MPDZ, SLC26A4, EZH2, SPTLC1, HNF1B, PCSK9, EXOSC3, TRPC6, PTCHD1, CALM1, NEK1, ATP2B3, SHOC2, POMT2, ADGRG6, SLC12A3, DNM2, TFAP2A, IHH, ABL1, SMPD1, KCTD1, MAOA, ANTXR1, KRT14, LIPA, MERTK, FKBP10, XPA, GAMT, ALAS2, CPT2, FOXH1, P2RY12, DNMT3A, MTR, CRYAB, ABCA4, AGTPBP1, NSD1, CEP78, OPN1LW, FGFR1, KDM1A, EHMT1, SLC25A13, UHMK1, HBA2, CLPB, EYA1, GLB1, MYCN, ADA2, CLCN4, SLC22A5, SACS, RBCK1, NDUFA2, DDC, TRIP11, IFT27, ATP1A2, FGB, SH3TC2, MYH6, FN1, LEMD2, RPS19, COL4A2, KRT6C, MEF2C, SLCO2A1, PIGT, PCDH19, SATB2, WDR19, SLC25A16, TBK1, SF3B1, DES, RAC1, ZAP70, PDE10A, GPR153, KIF21A, SLC25A20, RNF213, SMARCC2, GATC, ERF, ATP6V1A, MAB21L2, ARID1B, CTRC, AFF2, SNRNP200, CTSC, OSGEP, ADAMTSL2, HSF4, FH, CCDC88C, POLR3A, SERPINI1, NFIA, CAMK2B, MTSS2, HESX1, TWIST2, GABRB3, RELA, MEFV, LRPPRC, PIGL, MMUT, H3-3A, USP9X, ETFDH, ECEL1, AQP2, OAT, GNB5, NPHS2, NSMCE3, GATA3, ABCC2, PSTPIP1, QDPR, SAMD9L, FGD1, AMPD3, CPT1A, GLDC, PRUNE1, STXBP2, ABAT, EARS2, GALNT2, C3, MRPS22, NKX2-5, KCTD7, PACS1, COA7, ARL16, TBR1, CDH1, BTD, SGCG, RAF1, GLDN, MTM1, TMEM63A, MRPS34, PC, EEF1A2, CDH2, CACNA1C, ADAMTS13, PMS2, GBA2, HSPB8, FREM2, CSNK2A1, PPT1, PIGN, DSCAML1, ABCG8, HNRNPH1, COL6A1, GDF1, SCN3A, FGF23, ATP7A, NCF1, ALDH18A1, HNRNPH2, SMARCA2, KIF11, ERCC5, GJA1, CLN6, FA2H, ITGA3, HEXB, WDR45, GAA, WARS1, SUCLA2, SLFN14, ELP2, IDUA, PITX1, ASS1, DMD, PRPH2, EPM2A, SLC9A3, MIB1, MTHFD1, WNT1, ARL13B, KRT6A, TAF1, ALDH7A1, MYO7A, B4GALT7, SGPL1, PROC, VCL, CFAP410, AHCY, COL5A2, ARSA, GRIK2, TPM1, ALG11, TCOF1, CYP17A1, RAB27A, CRYBB2, COL3A1, POU3F4, KCNB1, HMGCS2, FGD4, SBF2, ITGB4, DNM1, DNAAF3, PPARG, CYLD, HINT1, TNR, SAMD9, GBA1, GP1BB, LRP5, NDUFAF1, AMPD2, GFM1, ABCG5, KLF1, HPDL, ARSL, CYFIP2, KLHL40, GLRA1, CDAN1, FGF10, PHKG2, FOXF1, STAT1, MYLK, ETFB, PLG, APRT, TYMP, SOX5, TOGARAM1, GLA, RAB39B, TTLL5, FREM1, KANSL1, EDA, CDKL5, PCCB, CALM2, TPO, SMAD2, NARS2, GCH1, TFE3, LIG4, C1R, AAAS, TBX2, ANK2, TPM2, MSN, GJB1, SFRP4, PDX1, ITGA2B, PIEZO1, C1S, F9, TAC3, KCNQ1, SHOX, OFD1, CYCS, REEP1, NR2F2, ACTA1, PDE6A, DNAAF4, HNRNPU, RAB3GAP2, TRPV6, CCM2, TNFRSF1A, PLN, ACP5, GATA2, MITF, IFT172, COQ8A, PRNP, GPI, SGCE, CHMP1A, DSG2, BEST1, F8, VCP, BTK, COL7A1, KCND3, SGCB, PCNA, ALMS1, ABCA1, TCF12, APC, FGF12, GRIK4, LPIN2, ARSB, HGD, IL2RG, UROS, PNPLA2, MAP3K1, NBEA, CSNK2B, COL11A1, GALE, KCNJ1, BSND, RTTN, PEPD, ATP7B, MT-ND1, KIAA0586, DENND5A, FBP1, TRMU, MVK, MECP2, TUBB2A, COL12A1, PRKDC, CDC42BPB, ABCB11, PRPF3, CYBA, ASNS, TTPA, FANCL, NRAS, PRDM5, SCN1A, DGKE, TBC1D24, ITGB2, TIA1, KRT6B, TGFBI, ACTB, HRAS, SERPINA1, KCTD17, EVC, RAD54L, TTR, ANOS1, NPHP1, TBX6, EGFR, HSD17B10, UROD, TBL1XR1, C19orf12, UPF1, LZTR1, FGF3, LAMB2, KLHL3, RLBP1, RYR1, TSFM, CYP1B1, JAK3, GFPT1, EEF2, NPR2, RTEL1, ACTL6B, TRMT10A, MSH6, HLCS, ITPR1, EIF2B3, YWHAG, DCX, SLC16A2, GNRHR, GALC, CYP21A2, PYGM, SPG11, ATP5MC3, CLCN7, KRT17, GP1BA, TJP2, MAP4K4, KCNN4, TINF2, SLC6A1, TELO2, PKP2, ARHGEF9, ASXL3, BCL11A, NF2, ALOXE3, ABCB4, SMC1A, TGFB2, PAK1, WWOX, RET, HSD3B2, IBA57, AGO1, CHD2, POGZ, TAOK1, SGSH, FDXR, KRT5, HSD3B7, COLQ, CERT1, QARS1, ADSL, CYBB, ETHE1, SCN5A, DLD, CDKN2A, ALOX12B, NKX2-1, CARMIL2, MYH10, TOR1A, NPC1, FBXL4, KRT16, SYNE2, EFNB1, CSGALNACT1, CYP27A1, WRAP53, MED17, G6PD, MBTPS2, COL4A4, SLC13A5, OCRL, MLYCD, TRAPPC11, TECRL, CAPZA2, DNAJC30, STAMBP, EFTUD2, B3GAT3, DNAH1, FANCF, CDK10, PLCB1, IMPDH1, CCND2, SDHB, YARS1, FOXC2, PROS1, TENM3, GUCA1A, SLC5A1, GNB4, JAG1, DLL4, CYP26B1, PNP, KCNJ11, SCN2A, USP53, TSEN54, KIF5A, DYNC1H1, FAS, KCNH1, LONP1, COQ4, F7, RPS6KA3, SOS2, GNAO1, COX6A2, SMS, EP300, RHO, IDH2, GALK1, SURF1, MYO6, MEN1, DNMT1, CNGB1, TSC2, PIGV, CTNS, PURA, MAP2K1, DICER1, KCNQ5, BBS5, SPTBN4, ERBB4, RAC2, CLN8, NR5A1, MATR3, PTEN, PPP3CA, PRKAR1A, ASPA, GUCY2D, ACE, POLR1C, SH3BP2, MID1, EIF2B4, PCK1, CHRNE, DDX6, PIK3R2, GRM7, MYBPC1, ATL1, PQBP1, CACNA1S, RAD51D, TARDBP, MYL2, OPHN1, ANKRD11, ZNF469, MKKS, DPYSL2, VRK1, GFM2, MYOT, ALDH3A2, MYF6, ANO3, KIT, SPTA1, GLUD1, NAA10, SSBP1, FAH, COL6A3, KCNC1, MED23, WDR4, IFT122, HDAC8, F10, RAD51, PRPF31, PARN, TRNT1, RERE, SHANK3, RHOA, PRPF8, NIPA2, DHH, PRKN, ALK, PDHA1, PTCH1, PNPO, LGI1, POMGNT1, TRHR, DSP, MFN2, SRPX2, PNPT1, CLRN1, GPC4, TMPRSS6, PORCN, DARS1, PDE4D, C1QC, MYL3, DYNC2H1, CD36, MYO5B, TTBK1, IFIH1, ATP6V1B1, CPT1C, DNAH11, BRAF, MFSD8, BRPF1, TCF4, TPP1, BMPR1A, CSPP1, CRIPT, HCN4, ATP8B1, GNAS, GNAT2, COQ6, SPTLC2, PYCR1, DHX30, SIM1, ADCY5, SOX9, SLC1A2, EXT1, GLI3, GTF3C1, MLC1, WNT7B, HSPD1, TONSL, DOK7, PADI3, HBB, POC1B, PTH, IFNGR1, SLC7A9, CLN5, NALCN, COL18A1, TWIST1, PUS3, SASH1, DMGDH, RFX6, SLC52A2, GCLC, ZMYND11, MAT1A, MPI, NFKB1, ADAR, NEB, NOS3, GFI1, THAP1, WNT5A, RARS1, LBR, TERT, CHD3, BBS10, TFAP2B, WFS1, CRYAA, COL11A2, ACAD9, VPS45, SPTB, SOX2, STUB1, MT-ND3, AIRE, DLG3, AFG3L2, CACNA1G, SLC7A7, CDC73, ENG, TRIM32, PSEN1, DMRT1, CIC, GDAP1, MLH1, MC2R, PRKAG2, ACTN1, BICD2, TEK, CHEK2, NFKB2, FLVCR1, CDC45, IGF2, UBTF, NOTCH3, ANK3, SAMHD1, RAB7A, KIF5C, RAG2, AVPR2, PSAP, FRMD7, MYH7, SNAP25, HMBS, PKLR, ACO2, CEP290, POLK, GRHPR, MTO1, GRIA2, RAD21, ACOX1, ACSF3, SIRT6, NDUFS7, NMNAT1, PATL2, CLDN19, GH1, CTSK, PDE6B, TK2, PGM3, CLPP, ZFYVE16, AFG2A, CLCNKB, IKBKG, RAG1, POLH, TRIM37, CASQ2, MCM2, SPRED1, SLC25A22, RPL15, EOGT, ZC4H2, VARS2, PEX1, MYH14, IFT43, WNT10A, CRB1, EDAR, CALHM1, KRT83, RHOBTB2, FIG4, HECW2, CTCF, WDR62, DNAH5, MAN2B1, STXBP1, WDR37, TGFBR1, GJB6, MRPS2, HARS2, NR0B1, CYP27B1, PRODH, POLE, ACTG1, TRPS1, DNAJB2, ALDH5A1, UBA2, DIABLO, LRSAM1, FZD4, SLC3A1, NEFL, FUS, PGM1, SMCHD1, JAM3, SOX11, PPP2R5D, THRB, BLTP1, GPR143, DHX37, RECQL4, SRY, LACC1, EIF2B5, CHRNA4, DNAJC21, UGT1A1, SCN9A, RP2, GALNS, MPL, HCFC1, PRKCG, GCK, PPP2CA, DPPA2, COL1A2, PAH, HCN1, PPP2R3C, CRYGD, KAT6A, EPB41L1, GRIA3, MAPK8IP3, SERPING1, UGT1A6, ATF6, ADPRS, FGFR2, MYH9, DPYS, TTN, FYCO1, GCDH, CHD8, TALDO1, ABCC9, GABRB1, RPL10, TAF2, KYNU, POLG2, TRRAP, SLURP1, GUSB, CHST6, WDR35, PANK2, TMEM231, RS1, PEX7, ORC6, NOG, TTC19, CEP97, COG4, CNGA3, TMEM67, CHAT, PAX6, PRSS1, MEIS2, PKHD1, CASK, SETD5, BRCA2, MME, ACAT1, SHH, TRIO, FOXP3, ACTL6A, MYO15A, UFSP2, DEGS1, CTNND2, CPS1, PIGA, ABCA12, PYCR2, FANCA, EBF3, PUM1, INSR, ETV6, REN, CDC42, DKC1, GNAI1, SOX10, NF1, TGFB3, SCN8A, NID1, GNB1, RNASEH2A, SPR, UBE2A, TUFM, ATP1A3, CRPPA, CBL, BAG3, SERPINC1, RIT1, NUP133, CERKL, TGM5, FBN2, TANGO2, KCNT1, NACC1, ADGRV1, KIF1A, FLCN, ENPP1, PPP2R1A, CREBBP, NLRC4, CRAT, CUL4B, ACTG2, CAPN1, STIM1, ERCC2, KIF14, C1QTNF5, GFER, CDIN1, TH
Column: 41592_2025_2797_MOESM2_ESM.xlsx-S5-Table_S5_Pathogenic_variants_with_a_strong_predicted_impacts_on_PTM_delta_score_0_5

Paper: PMC12446062
